Paper: PMC7311070
Gene lists read by software from the paper's tables and supplementary files (Rummagene). Names were converted to human gene symbols, whatever the organism studied; row order is not kept.

Column: NIHMS1593965-supplement-2.xlsx-DE_Phosphopeptides-
Caption: phosphoproteins. A complete list of all nuclear proteins, phosphoproteins, and phosphopeptides is presented in **Supplementary Table 1**
Genes (1304): AAGAB AATF ABCC4 ABCF1 ABI1 ABI2 ABL1 ACACA ACBD5 ACD ACIN1 ACLY ACSS2 ACTR8 ADAR ADARB1 ADD1 ADGRA2 ADGRL2 ADNP AFF1 AFF4 AGFG1 AHCTF1 AHDC1 AHNAK AHNAK2 AKAP1 AKAP12 AKT1S1 AKTIP ALKBH5 AMOT ANAPC1 ANAPC5 ANK3 ANKHD1 ANKRD11 AP2A1 AP3D1 APC APLF AQP1 ARAF ARB2A ARFGAP2 ARGLU1 ARHGAP11A ARHGAP17 ARHGAP21 ARHGAP22 ARHGAP6 ARHGEF12 ARHGEF17 ARHGEF18 ARHGEF2 ARHGEF40 ARHGEF6 ARID1A ARID1B ARID4A ARID4B ARID5A ARID5B ARRB1 ASAP1 ASCC2 ASH1L ASRGL1 ASXL1 ASXL2 ATAD2 ATAD5 ATF7IP ATG9A ATN1 ATP8A1 ATRIP ATRX ATXN1 ATXN1L ATXN2 ATXN2L BAHD1 BAIAP2 BARD1 BASP1 BAZ1A BAZ1B BAZ2A BBX BCKDHA BCKDK BCL6 BCL7B BCL7C BCL9 BCL9L BCLAF1 BCOR BDP1 BIN1 BIRC6 BLM BMAL1 BMS1 BNC2 BNIP2 BOD1L1 BPTF BRAF BRCA1 BRD1 BRD2 BRD4 BRD7 BRIX1 BRPF1 BRPF3 BUD13 BYSL CAD CAMK2D CAMLG CAMSAP2 CANX CAP1 CARHSP1 CARMIL1 CASC3 CASK CASP8AP2 CAST CBFA2T2 CBX3 CBX5 CBX8 CC2D1A CCDC13 CCNC CCNL1 CCNT2 CCNYL1 CCP110 CCRL2 CD2BP2 CD44 CDC26 CDC27 CDC42BPA CDC42BPB CDC42EP4 CDCA5 CDCA8 CDK11B CDK12 CDK13 CDK14 CDK16 CDK17 CDKN2AIP CDV3 CEBPB CEBPZ CELF1 CENPC CENPF CENPI CENPU CEP131 CEP170 CEP43 CFDP1 CHAF1A CHAF1B CHAMP1 CHD2 CHD3 CHD4 CHD5 CHD6 CHD8 CHERP CIC CIPC CIZ1 CKAP2 CKAP2L CKAP4 CLASP1 CLASP2 CLINT1 CLIP1 CLIP2 CLK1 CLK3 CLSPN CMTR1 CNOT12 CNOT2 CNOT4 COBLL1 COIL COLEC12 COPB2 CPD CPSF1 CPSF2 CPSF6 CPSF7 CRAMP1 CREB1 CREBBP CREM CRKL CRTC1 CRYBG1 CSDE1 CSNK1D CSNK2B CSTF2 CTDP1 CTDSPL2 CTPS1 CTTN CUX1 CWC22 CWF19L2 CXXC1 CYB5B CYP4F22 DAAM1 DAB2 DAP DAXX DBN1 DBNL DCAF5 DCBLD2 DCLK1 DCLRE1A DCP1A DDI2 DDX10 DDX18 DDX20 DDX21 DDX24 DDX27 DDX3X DDX50 DDX51 DDX54 DDX55 DDX60 DEK DENND2B DENND4C DFFA DGCR8 DHX16 DHX29 DHX33 DIAPH3 DIDO1 DIS3L2 DIXDC1 DKC1 DLGAP5 DMTN DNAJA2 DNAJB6 DNAJC5 DNTTIP1 DNTTIP2 DOCK5 DOCK7 DOT1L DPF2 DPH1 DPYSL2 DSN1 DST DTNB DUS3L DVL3 DYNC1LI1 DYNC1LI2 DYRK2 E2F3 E2F8 EAF1 EBAG9 ECT2 EDC3 EDC4 EED EEF1B2 EEF1D EEIG2 EEPD1 EFL1 EFR3A EHBP1L1 EHMT1 EHMT2 EIF2A EIF2B5 EIF2S2 EIF3A EIF3B EIF3C EIF3G EIF4B EIF4EBP1 EIF4EBP2 EIF4ENIF1 EIF4G1 EIF4G2 EIF4G3 EIF5B ELAVL1 ELF1 ELF2 ELL ELL2 ELOA EME1 EML2 EML4 EMSY EP300 EP400 EPB41L1 EPB41L2 EPS8 EPS8L2 ERCC3 ERCC5 ERF ERI1 ERVW-1 ESCO1 ESCO2 ESF1 ESRRA ESYT2 ETV3 ETV5 ETV6 EXOSC9 EYA3 FAM120A FAM193A FAM76B FAN1 FANCD2 FANCM FARP1 FARSA FBL FBRS FBXL19 FBXO28 FBXO38 FBXO42 FCHO2 FCHSD2 FHDC1 FHOD1 FILIP1L FIP1L1 FKBP15 FKBP3 FLNA FLNB FLYWCH1 FMR1 FNBP1L FNBP4 FOXC1 FOXF1 FOXJ3 FOXK2 FOXM1 FOXN3 FOXP1 FRMD4A FRMPD3 FTSJ3 FUBP1 FUBP3 FUS FXR1 FXR2 G3BP1 G3BP2 GAK GAPVD1 GAS2L1 GAS2L3 GATAD2A GATAD2B GBF1 GEMIN5 GFPT1 GIGYF2 GIT1 GIT2 GLE1 GLI2 GLI3 GLIS3 GMNN GNL1 GOLGA3 GON4L GPALPP1 GPATCH2L GPATCH4 GPBP1 GPHN GPKOW GPN1 GPR85 GRB14 GSE1 GSK3B GTF2I GTF3C2 GTF3C4 GTPBP1 GTSE1 GULP1 GZF1 H1-3 HACD3 HDAC1 HDAC4 HDAC5 HDAC6 HDGF HDGFL2 HDLBP HEATR3 HECTD1 HELZ HEXIM2 HIP1 HIRIP3 HIVEP1 HIVEP2 HMG20A HMGA1 HMGA2 HMGB2 HMGCS1 HMGN1 HMGN3 HMMR HNRNPA1 HNRNPA2B1 HNRNPA3 HNRNPC HNRNPH1 HNRNPK HNRNPL HNRNPM HNRNPU HOXD9 HP1BP3 HS1BP3 HSF1 HSP90AA1 HSP90B1 HSPA4 HSPB1 HTATSF1 HUWE1 IARS2 IBTK IFITM3 IFRD2 IFT54 IGF2R IGHMBP2 ILF3 INCENP INF2 ING5 INO80B INTS1 INTS13 INTS3 IRF2BP1 IRF2BP2 IRX3 IRX5 ITPRID2 IVNS1ABP IWS1 JMJD1C JMY JPT1 JPT2 JUNB JUND KANSL2 KANSL3 KAT5 KAT7 KCTD1 KDM1B KDM2A KDM5A KDM6A KHDRBS1 KIDINS220 KIF14 KIF18A KIF18B KIF1B KIF1C KIF20A KIF20B KIF21A KIF22 KIF23 KIF2A KIF2C KIF4A KLC1 KLF13 KMT2A KMT2B KMT2D KMT2E KMT5A KNOP1 KPNA2 KPNA3 KRI1 KTN1 L3MBTL2 L3MBTL3 LAMA2 LAMA5 LAMTOR1 LARP1 LARP1B LARP4 LARP4B LARP7 LEO1 LIG1 LIG3 LIMA1 LIN37 LIPE LMNA LMNB1 LMO7 LNPK LOXL3 LPAR1 LPIN2 LRRC41 LRRFIP1 LRRFIP2 LSM14A LUC7L3 LUZP1 LYSMD2 MACF1 MAGEA10 MAP1B MAP1S MAP3K7 MAP4 MAP4K3 MAP6 MAP7D1 MAPK1 MAPRE3 MARCKS MARF1 MARK2 MATR3 MAX MAZ MBD1 MCM2 MCM9 MCPH1 MDC1 MDN1 MEAF6 MECP2 MED1 MED13 MED14 MED15 MED19 MED26 MED7 MEF2A MEF2C MEF2D MEIS2 MELK MEN1 MEPCE MFAP1 MGA MIA3 MICALL1 MICU1 MIDEAS MIER1 MINK1 MKI67 MLH1 MLLT1 MLLT3 MLLT6 MNT MON1A MORC4 MPDZ MPG MPHOSPH10 MPRIP MRE11 MRGBP MRNIP MSANTD3 MSL1 MSL2 MSL3 MTA1 MTA2 MTA3 MTBP MTCL1 MTCL2 MTDH MTFR1L MTMR1 MTMR2 MTOR MTUS1 MXRA7 MYBBP1A MYC MYH10 MYH9 MYL6B MYO18A NAA30 NAB1 NAB2 NACA NACC1 NAP1L4 NASP NAV1 NAV2 NBN NCAPG NCBP1 NCK1 NCOA2 NCOA3 NCOA5 NCOR1 NCOR2 NDC1 NDEL1 NDRG1 NECAP2 NEDD4 NEK1 NEK9 NELFE NEO1 NF2 NFATC1 NFATC2IP NFE2L2 NFIA NFIB NFIL3 NFIX NFRKB NGDN NHERF1 NHSL1 NHSL2 NHSL3 NIBAN1 NIFK NIN NIPBL NKAP NKAPD1 NKTR NMD3 NMT1 NOC2L NOL8 NOLC1 NONO NOP14 NOP2 NOP56 NOP58 NOS1AP NPAT NPM1 NPM3 NR2C2 NSD1 NSD2 NSRP1 NT5C2 NUCLEOLIN NUFIP2 NUMA1 NUMB NUP107 NUP153 NUP214 OCIAD1 OGFR ORC1 ORC6 OSBP OSTF1 OTUD3 OTUD4 OTUD5 OTUD7B OXSR1 PA2G4 PABIR1 PABPN1 PACS1 PACSIN2 PACSIN3 PAF1 PAK2 PAK3 PAK4 PALLD PALM PALM2AKAP2 PARD3B PARG PARN PARVA PATL1 PAX3 PAXIP1 PBRM1 PCBP2 PCF11 PCIF1 PCLAF PCM1 PCYT1A PDAP1 PDCD11 PDE4D PDHA1 PDLIM5 PEA15 PEBP1 PGK1 PGRMC1 PGRMC2 PHC2 PHC3 PHF12 PHF14 PHF2 PHF20 PHF20L1 PHF21A PHF23 PHF3 PHF6 PHF8 PHLDB1 PHRF1 PI4K2A PI4KA PI4KB PINX1 PJA1 PKN2 PKP4 PLA2G4A PLCB3 PLEC PLEKHA1 PLEKHA5 PLEKHG3 PLEKHG5 PMF1 PML PNKP POGZ POLD3 POLQ POLR1F POLR2A POLR3E PPAN PPHLN1 PPIG PPIP5K2 PPM1G PPP1CA PPP1CB PPP1R12A PPP1R18 PPP1R7 PPP1R9B PPP2R5D PPP4R2 PPP4R3A PRAG1 PRDM2 PRKAA1 PRKAB1 PRKAR1A PRKAR2A PRKAR2B PRKCD PRKD1 PROSER2 PRP4K PRPF3 PRPF40A PRPF6 PRR12 PRRC2A PRRC2B PRRC2C PRRX1 PSIP1 PSMA3 PSMD1 PSMD9 PSRC1 PTGES3 PTPN1 PTPN12 PTPN13 PTPN21 PTPN23 PUM1 PUM2 PWP1 PWWP2B PXN PYGO2 PYM1 RAB12 RAD18 RAD23A RAD51AP1 RAD52 RAF1 RALGAPA1 RANBP1 RANBP2 RANBP3 RANBP3L RAPGEF1 RAPH1 RASAL2 RAVER1 RB1CC1 RBBP5 RBBP6 RBBP8 RBL1 RBM10 RBM12 RBM14 RBM15 RBM17 RBM25 RBM26 RBM27 RBM33 RBM39 RBM4 RBM6 RBM7 RBMS3 RBMX2 RBMXL1 RC3H1 RC3H2 RCC1 RCOR3 RDX REEP4 REPS1 RERE REST RFX1 RFX2 RFX5 RFX7 RIF1 RIMS2 RIN1 RIN2 RING1 RLF RLIM RMDN3 RNF168 RNF169 RNF20 RNF4 RNF40 RNMT RNPS1 RPL17 RPL29 RPL31 RPRD1B RPRD2 RPS10 RPS27 RPS3 RPS3A RPS6 RRAS2 RRBP1 RREB1 RRM2 RRP1 RRP15 RRP1B RRP8 RRS1 RSBN1L RSL1D1 RSRC2 RTKN RUNX2 RXRA SAFB SAFB2 SAMD1 SAMD4B SAP130 SAP30BP SART1 SATB2 SCAF1 SCAF11 SCAF4 SCAF8 SDAD1 SEC31A SEC62 SECISBP2L SELENOS SENP1 SENP3 SERBP1 SERPINB10 SETD2 SF1 SF3A1 SF3B1 SF3B2 SFPQ SFR1 SFSWAP SGTA SH2B3 SH2D3C SH3BP1 SH3BP4 SH3D19 SH3GL1 SH3KBP1 SH3PXD2A SHPRH SHROOM3 SIK3 SIPA1 SIPA1L1 SIPA1L2 SIPA1L3 SIRT7 SKA3 SKI SKIL SLAIN2 SLC20A1 SLC38A2 SLC39A10 SLC4A1AP SLC7A3 SLC9A1 SLF2 SLTM SLU7 SLX4 SLX4IP SMARCA4 SMARCA5 SMARCAD1 SMARCC1 SMARCC2 SMARCE1 SMG7 SMG9 SMN1 SNAPC1 SNAPC4 SNIP1 SNRNP200 SNRNP70 SNRPD2 SNW1 SOX5 SP1 SP110 SP2 SP3 SPAG9 SPEN SPRR1A SPTAN1 SPTBN1 SPTY2D1 SQSTM1 SRCAP SREBF2 SREK1 SRF SRFBP1 SRP72 SRPK1 SRPK2 SRPRA SRRM1 SRRM2 SRRT SRSF1 SRSF11 SRSF2 SRSF4 SRSF6 SRSF9 SSBP3 SSH1 SSH2 SSR1 SSX2IP STAC2 STAG1 STAU1 STIM1 STK3 STK39 STMN1 STRN STRN3 STT3B STXBP5 SUB1 SUDS3 SUFU SUPT16H SUPT20H SUPT3H SUPT5H SUPT6H SUPT7L SURF2 SVIL SYAP1 SYMPK SYNE2 SYNJ1 SYNM SYNPO SZRD1 TACC1 TACC2 TAF11 TAF12 TAF3 TAF6L TAF7 TAF9 TANC1 TANC2 TAOK1 TAOK2 TASOR TASOR2 TATDN2 TBC1D1 TCF12 TCF20 TCF4 TCOF1 TCP1 TDP1 TDRD3 TENM4 TENT4B TERF2IP TEX2 TFAP4 TFIP11 TFPT TGFB1I1 THOC1 THOC2 THOC5 THRAP3 THUMPD1 THYN1 TICRR TIMELESS TJAP1 TJP1 TJP2 TLK1 TMEM237 TMEM51 TMPO TMX1 TMX4 TNIK TNK2 TNRC6A TNRC6B TNRC6C TNS1 TNS2 TNS3 TOM1 TOMM70 TOP1 TOX4 TP53BP1 TP53BP2 TPD52L2 TPRN TPX2 TRA2A TRA2B TRAFD1 TRAIP TRAM1 TRERF1 TRIM24 TRIM3 TRIP10 TRIP12 TRMT1 TRMT2A TROAP TRPS1 TRRAP TSC22D4 TSHZ1 TSPYL1 TSR2 TSSC4 TTC14 TTC3 TTF1 TUT4 TXLNA U2SURP UBA1 UBAP2 UBAP2L UBE4B UBXN1 UFD1 UIMC1 UPF1 USO1 USP1 USP10 USP12 USP15 USP28 USP32 USP36 USP39 USP4 USP42 USP7 USP8 UTP11 UTP14A UTP18 UTP3 VAPA VCF1 VIM VIRMA VPS13A VPS4B VRK1 VWA5A WAPL WASL WBP11 WBP4 WDHD1 WDR26 WDR3 WDR33 WDR43 WEE1 WIZ WNK1 WRAP53 WRNIP1 WTAP XPC XRCC1 XRN2 YBX3 YEATS2 YLPM1 ZBTB1 ZBTB11 ZBTB17 ZBTB21 ZBTB7A ZC3H11A ZC3H13 ZC3H14 ZC3H18 ZC3H3 ZC3H4 ZC3H8 ZC3HAV1 ZCRB1 ZEB2 ZFAND5 ZFAT ZFC3H1 ZFP91 ZFPM2 ZFR ZHX1 ZHX2 ZMYM3 ZMYM4 ZMYND8 ZNF106 ZNF148 ZNF217 ZNF219 ZNF280B ZNF280D ZNF281 ZNF318 ZNF326 ZNF358 ZNF367 ZNF385A ZNF407 ZNF451 ZNF462 ZNF513 ZNF516 ZNF524 ZNF532 ZNF592 ZNF608 ZNF609 ZNF629 ZNF644 ZNF652 ZNF655 ZNF668 ZNF687 ZNF691 ZNF740 ZNF768 ZNF830 ZNHIT3 ZRANB2 ZRSR2

Column: NIHMS1593965-supplement-2.xlsx-DE_Phosphopeptides-Unnamed_13
Caption: phosphoproteins. A complete list of all nuclear proteins, phosphoproteins, and phosphopeptides is presented in **Supplementary Table 1**
Genes (1307): AAGAB AATF ABCC4 ABCF1 ABI1 ABI2 ABL1 ACACA ACBD5 ACD ACIN1 ACLY ACSS2 ACTR8 ADAR ADARB1 ADD1 ADGRA2 ADGRL2 ADNP AFF1 AFF4 AGFG1 AHCTF1 AHDC1 AHNAK AHNAK2 AKAP1 AKAP12 AKT1S1 AKTIP ALKBH5 AMOT ANAPC1 ANAPC5 ANK3 ANKHD1 ANKRD11 AP2A1 AP3D1 APC APLF AQP1 ARAF ARB2A ARFGAP2 ARGLU1 ARHGAP11A ARHGAP17 ARHGAP21 ARHGAP22 ARHGAP6 ARHGEF12 ARHGEF17 ARHGEF18 ARHGEF2 ARHGEF40 ARHGEF6 ARID1A ARID1B ARID4A ARID4B ARID5A ARID5B ARRB1 ASAP1 ASCC2 ASH1L ASRGL1 ASXL1 ASXL2 ATAD2 ATAD5 ATF7IP ATG9A ATN1 ATP8A1 ATRIP ATRX ATXN1 ATXN1L ATXN2 ATXN2L BAHD1 BAIAP2 BARD1 BASP1 BAZ1A BAZ1B BAZ2A BBX BCKDHA BCKDK BCL6 BCL7B BCL7C BCL9 BCL9L BCLAF1 BCOR BDP1 BIN1 BIRC6 BLM BMAL1 BMS1 BNC2 BNIP2 BOD1L1 BPTF BRAF BRCA1 BRD1 BRD2 BRD4 BRD7 BRIX1 BRPF1 BRPF3 BUD13 BYSL CAD CAMK2D CAMLG CAMSAP2 CANX CAP1 CARHSP1 CARMIL1 CASC3 CASK CASP8AP2 CAST CBFA2T2 CBX3 CBX5 CBX8 CC2D1A CCDC13 CCNC CCNL1 CCNT2 CCNYL1 CCP110 CCRL2 CD2BP2 CD44 CDC26 CDC27 CDC42BPA CDC42BPB CDC42EP4 CDCA5 CDCA8 CDK11B CDK12 CDK13 CDK14 CDK16 CDK17 CDKN2AIP CDV3 CEBPB CEBPZ CELF1 CENPC CENPF CENPI CENPU CEP131 CEP170 CEP43 CFDP1 CHAF1A CHAF1B CHAMP1 CHD2 CHD3 CHD4 CHD5 CHD6 CHD8 CHERP CIC CIPC CIZ1 CKAP2 CKAP2L CKAP4 CLASP1 CLASP2 CLINT1 CLIP1 CLIP2 CLK1 CLK3 CLSPN CMTR1 CNOT12 CNOT2 CNOT4 COBLL1 COIL COLEC12 COPB2 CPD CPSF1 CPSF2 CPSF6 CPSF7 CRAMP1 CREB1 CREBBP CREM CRKL CRTC1 CRYBG1 CSDE1 CSNK1D CSNK2B CSTF2 CTDP1 CTDSPL2 CTPS1 CTTN CUX1 CWC22 CWF19L2 CXXC1 CYB5B CYP4F22 DAAM1 DAB2 DAP DAXX DBN1 DBNL DCAF5 DCBLD2 DCLK1 DCLRE1A DCP1A DDI2 DDX10 DDX18 DDX20 DDX21 DDX24 DDX27 DDX3X DDX50 DDX51 DDX54 DDX55 DDX60 DEK DENND2B DENND4C DFFA DGCR8 DHX16 DHX29 DHX33 DIAPH3 DIDO1 DIS3L2 DIXDC1 DKC1 DLGAP5 DMTN DNAJA2 DNAJB6 DNAJC5 DNTTIP1 DNTTIP2 DOCK5 DOCK7 DOT1L DPF2 DPH1 DPYSL2 DSN1 DST DTNB DUS3L DVL3 DYNC1LI1 DYNC1LI2 DYRK2 E2F3 E2F8 EAF1 EBAG9 ECT2 EDC3 EDC4 EED EEF1B2 EEF1D EEIG2 EEPD1 EFL1 EFR3A EHBP1L1 EHMT1 EHMT2 EIF2A EIF2B5 EIF2S2 EIF3A EIF3B EIF3C EIF3G EIF4B EIF4EBP1 EIF4EBP2 EIF4ENIF1 EIF4G1 EIF4G2 EIF4G3 EIF5B ELAVL1 ELF1 ELF2 ELL ELL2 ELOA EME1 EML2 EML4 EMSY EP300 EP400 EPB41L1 EPB41L2 EPS8 EPS8L2 ERCC3 ERCC5 ERF ERI1 ERVW-1 ESCO1 ESCO2 ESF1 ESRRA ESYT2 ETV3 ETV5 ETV6 EXOSC9 EYA3 FAM120A FAM193A FAM76B FAN1 FANCD2 FANCM FARP1 FARSA FBL FBRS FBXL19 FBXO28 FBXO38 FBXO42 FCHO2 FCHSD2 FHDC1 FHOD1 FILIP1L FIP1L1 FKBP15 FKBP3 FLNA FLNB FLYWCH1 FMR1 FNBP1L FNBP4 FOXC1 FOXF1 FOXJ3 FOXK2 FOXM1 FOXN3 FOXP1 FRMD4A FRMPD3 FTSJ3 FUBP1 FUBP3 FUS FXR1 FXR2 G3BP1 G3BP2 GAK GAPVD1 GAS2L1 GAS2L3 GATAD2A GATAD2B GBF1 GEMIN5 GFPT1 GIGYF2 GIT1 GIT2 GLE1 GLI2 GLI3 GLIS3 GMNN GNL1 GOLGA3 GON4L GPALPP1 GPATCH2L GPATCH4 GPBP1 GPHN GPKOW GPN1 GPR85 GRB14 GSE1 GSK3B GTF2I GTF3C2 GTF3C4 GTPBP1 GTSE1 GULP1 GZF1 H1-3 HACD3 HDAC1 HDAC4 HDAC5 HDAC6 HDGF HDGFL2 HDLBP HEATR3 HECTD1 HELZ HEXIM2 HIP1 HIRIP3 HIVEP1 HIVEP2 HMG20A HMGA1 HMGA2 HMGB2 HMGCS1 HMGN1 HMGN3 HMMR HNRNPA1 HNRNPA2B1 HNRNPA3 HNRNPC HNRNPH1 HNRNPK HNRNPL HNRNPM HNRNPU HOXD9 HP1BP3 HS1BP3 HSF1 HSP90AA1 HSP90B1 HSPA4 HSPB1 HTATSF1 HUWE1 IARS2 IBTK IFITM3 IFRD2 IFT54 IGF2R IGHMBP2 ILF3 INCENP INF2 ING5 INO80B INTS1 INTS13 INTS3 IRF2BP1 IRF2BP2 IRX3 IRX5 ITPRID2 IVNS1ABP IWS1 JMJD1C JMY JPT1 JPT2 JUNB JUND KANSL2 KANSL3 KAT5 KAT7 KCTD1 KDM1B KDM2A KDM5A KDM6A KHDRBS1 KIDINS220 KIF14 KIF18A KIF18B KIF1B KIF1C KIF20A KIF20B KIF21A KIF22 KIF23 KIF2A KIF2C KIF4A KLC1 KLF13 KMT2A KMT2B KMT2D KMT2E KMT5A KNOP1 KPNA2 KPNA3 KRI1 KTN1 L3MBTL2 L3MBTL3 LAMA2 LAMA5 LAMTOR1 LARP1 LARP1B LARP4 LARP4B LARP7 LEO1 LIG1 LIG3 LIMA1 LIN37 LIPE LMNA LMNB1 LMO7 LNPK LOXL3 LPAR1 LPIN2 LRRC41 LRRFIP1 LRRFIP2 LSM14A LUC7L3 LUZP1 LYSMD2 MACF1 MAGEA10 MAP1B MAP1S MAP3K7 MAP4 MAP4K3 MAP6 MAP7D1 MAPK1 MAPRE3 MARCKS MARF1 MARK2 MATR3 MAX MAZ MBD1 MCM2 MCM9 MCPH1 MDC1 MDN1 MEAF6 MECP2 MED1 MED13 MED14 MED15 MED19 MED26 MED7 MEF2A MEF2C MEF2D MEIS2 MELK MEN1 MEPCE MFAP1 MGA MIA3 MICALL1 MICU1 MIDEAS MIER1 MINK1 MKI67 MLH1 MLLT1 MLLT3 MLLT6 MNT MON1A MORC4 MPDZ MPG MPHOSPH10 MPRIP MRE11 MRGBP MRNIP MSANTD3 MSL1 MSL2 MSL3 MTA1 MTA2 MTA3 MTBP MTCL1 MTCL2 MTDH MTFR1L MTMR1 MTMR2 MTOR MTUS1 MXRA7 MYBBP1A MYC MYH10 MYH9 MYL6B MYO18A NAA30 NAB1 NAB2 NACA NACC1 NAP1L4 NASP NAV1 NAV2 NBN NCAPG NCBP1 NCK1 NCOA2 NCOA3 NCOA5 NCOR1 NCOR2 NDC1 NDEL1 NDRG1 NECAP2 NEDD4 NEK1 NEK9 NELFE NEO1 NF2 NFATC1 NFATC2IP NFE2L2 NFIA NFIB NFIL3 NFIX NFRKB NGDN NHERF1 NHSL1 NHSL2 NHSL3 NIBAN1 NIFK NIN NIPBL NKAP NKAPD1 NKTR NMD3 NMT1 NOC2L NOL8 NOLC1 NONO NOP14 NOP2 NOP56 NOP58 NOS1AP NPAT NPM1 NPM3 NR2C2 NSD1 NSD2 NSRP1 NT5C2 NUCLEOLIN NUFIP2 NUMA1 NUMB NUP107 NUP153 NUP214 OCIAD1 OGFR ORC1 ORC6 OSBP OSTF1 OTUD3 OTUD4 OTUD5 OTUD7B OXSR1 PA2G4 PABIR1 PABPN1 PACS1 PACSIN2 PACSIN3 PAF1 PAK2 PAK3 PAK4 PALLD PALM PALM2AKAP2 PARD3B PARG PARN PARVA PATL1 PAX3 PAXIP1 PBRM1 PCBP2 PCF11 PCIF1 PCLAF PCM1 PCYT1A PDAP1 PDCD11 PDE4D PDHA1 PDLIM5 PEA15 PEBP1 PGK1 PGRMC1 PGRMC2 PHC2 PHC3 PHF12 PHF14 PHF2 PHF20 PHF20L1 PHF21A PHF23 PHF3 PHF6 PHF8 PHLDB1 PHRF1 PI4K2A PI4KA PI4KB PINX1 PJA1 PKN2 PKP4 PLA2G4A PLCB3 PLEC PLEKHA1 PLEKHA5 PLEKHG3 PLEKHG5 PMF1 PML PNKP POGZ POLD3 POLQ POLR1F POLR2A POLR3E PPAN PPHLN1 PPIG PPIP5K2 PPM1G PPP1CA PPP1CB PPP1R12A PPP1R18 PPP1R7 PPP1R9B PPP2R5D PPP4R2 PPP4R3A PRAG1 PRDM2 PRKAA1 PRKAB1 PRKAR1A PRKAR2A PRKAR2B PRKCD PRKD1 PROSER2 PRP4K PRPF3 PRPF40A PRPF6 PRR12 PRRC2A PRRC2B PRRC2C PRRX1 PSIP1 PSMA3 PSMD1 PSMD9 PSRC1 PTGES3 PTPN1 PTPN12 PTPN13 PTPN21 PTPN23 PUM1 PUM2 PWP1 PWWP2B PXN PYGO2 PYM1 RAB12 RAD18 RAD23A RAD51AP1 RAD52 RAF1 RALGAPA1 RANBP1 RANBP2 RANBP3 RANBP3L RAPGEF1 RAPH1 RASAL2 RAVER1 RB1CC1 RBBP5 RBBP6 RBBP8 RBL1 RBM10 RBM12 RBM14 RBM15 RBM17 RBM25 RBM26 RBM27 RBM33 RBM39 RBM4 RBM6 RBM7 RBMS3 RBMX2 RBMXL1 RC3H1 RC3H2 RCC1 RCOR3 RDX REEP4 REPS1 RERE REST RFX1 RFX2 RFX5 RFX7 RIF1 RIMS2 RIN1 RIN2 RING1 RLF RLIM RMDN3 RNF168 RNF169 RNF20 RNF4 RNF40 RNMT RNPS1 RPL17 RPL29 RPL31 RPRD1B RPRD2 RPS10 RPS27 RPS3 RPS3A RPS6 RRAS2 RRBP1 RREB1 RRM2 RRP1 RRP15 RRP1B RRP8 RRS1 RSBN1L RSL1D1 RSRC2 RTKN RUNX2 RXRA SAFB SAFB2 SAMD1 SAMD4B SAP130 SAP30BP SART1 SATB2 SCAF1 SCAF11 SCAF4 SCAF8 SDAD1 SEC31A SEC62 SECISBP2L SELENOS SENP1 SENP3 SEPTIN5 SEPTIN6 SEPTIN7 SERBP1 SERPINB10 SETD2 SF1 SF3A1 SF3B1 SF3B2 SFPQ SFR1 SFSWAP SGTA SH2B3 SH2D3C SH3BP1 SH3BP4 SH3D19 SH3GL1 SH3KBP1 SH3PXD2A SHPRH SHROOM3 SIK3 SIPA1 SIPA1L1 SIPA1L2 SIPA1L3 SIRT7 SKA3 SKI SKIL SLAIN2 SLC20A1 SLC38A2 SLC39A10 SLC4A1AP SLC7A3 SLC9A1 SLF2 SLTM SLU7 SLX4 SLX4IP SMARCA4 SMARCA5 SMARCAD1 SMARCC1 SMARCC2 SMARCE1 SMG7 SMG9 SMN1 SNAPC1 SNAPC4 SNIP1 SNRNP200 SNRNP70 SNRPD2 SNW1 SOX5 SP1 SP110 SP2 SP3 SPAG9 SPEN SPRR1A SPTAN1 SPTBN1 SPTY2D1 SQSTM1 SRCAP SREBF2 SREK1 SRF SRFBP1 SRP72 SRPK1 SRPK2 SRPRA SRRM1 SRRM2 SRRT SRSF1 SRSF11 SRSF2 SRSF4 SRSF6 SRSF9 SSBP3 SSH1 SSH2 SSR1 SSX2IP STAC2 STAG1 STAU1 STIM1 STK3 STK39 STMN1 STRN STRN3 STT3B STXBP5 SUB1 SUDS3 SUFU SUPT16H SUPT20H SUPT3H SUPT5H SUPT6H SUPT7L SURF2 SVIL SYAP1 SYMPK SYNE2 SYNJ1 SYNM SYNPO SZRD1 TACC1 TACC2 TAF11 TAF12 TAF3 TAF6L TAF7 TAF9 TANC1 TANC2 TAOK1 TAOK2 TASOR TASOR2 TATDN2 TBC1D1 TCF12 TCF20 TCF4 TCOF1 TCP1 TDP1 TDRD3 TENM4 TENT4B TERF2IP TEX2 TFAP4 TFIP11 TFPT TGFB1I1 THOC1 THOC2 THOC5 THRAP3 THUMPD1 THYN1 TICRR TIMELESS TJAP1 TJP1 TJP2 TLK1 TMEM237 TMEM51 TMPO TMX1 TMX4 TNIK TNK2 TNRC6A TNRC6B TNRC6C TNS1 TNS2 TNS3 TOM1 TOMM70 TOP1 TOX4 TP53BP1 TP53BP2 TPD52L2 TPRN TPX2 TRA2A TRA2B TRAFD1 TRAIP TRAM1 TRERF1 TRIM24 TRIM3 TRIP10 TRIP12 TRMT1 TRMT2A TROAP TRPS1 TRRAP TSC22D4 TSHZ1 TSPYL1 TSR2 TSSC4 TTC14 TTC3 TTF1 TUT4 TXLNA U2SURP UBA1 UBAP2 UBAP2L UBE4B UBXN1 UFD1 UIMC1 UPF1 USO1 USP1 USP10 USP12 USP15 USP28 USP32 USP36 USP39 USP4 USP42 USP7 USP8 UTP11 UTP14A UTP18 UTP3 VAPA VCF1 VIM VIRMA VPS13A VPS4B VRK1 VWA5A WAPL WASL WBP11 WBP4 WDHD1 WDR26 WDR3 WDR33 WDR43 WEE1 WIZ WNK1 WRAP53 WRNIP1 WTAP XPC XRCC1 XRN2 YBX3 YEATS2 YLPM1 ZBTB1 ZBTB11 ZBTB17 ZBTB21 ZBTB7A ZC3H11A ZC3H13 ZC3H14 ZC3H18 ZC3H3 ZC3H4 ZC3H8 ZC3HAV1 ZCRB1 ZEB2 ZFAND5 ZFAT ZFC3H1 ZFP91 ZFPM2 ZFR ZHX1 ZHX2 ZMYM3 ZMYM4 ZMYND8 ZNF106 ZNF148 ZNF217 ZNF219 ZNF280B ZNF280D ZNF281 ZNF318 ZNF326 ZNF358 ZNF367 ZNF385A ZNF407 ZNF451 ZNF462 ZNF513 ZNF516 ZNF524 ZNF532 ZNF592 ZNF608 ZNF609 ZNF629 ZNF644 ZNF652 ZNF655 ZNF668 ZNF687 ZNF691 ZNF740 ZNF768 ZNF830 ZNHIT3 ZRANB2 ZRSR2

Column: NIHMS1593965-supplement-2.xlsx-Phospho_PSMs-Protein
Caption: phosphoproteins. A complete list of all nuclear proteins, phosphoproteins, and phosphopeptides is presented in **Supplementary Table 1**
Genes (1527): AAGAB AAK1 AATF ABCC4 ABCF1 ABI1 ABI2 ABL1 ABL2 ACACA ACBD5 ACD ACIN1 ACLY ACSS2 ACTR8 ADAR ADARB1 ADD1 ADD3 ADGRA2 ADGRL2 ADNP AFAP1 AFF1 AFF4 AGFG1 AHCTF1 AHDC1 AHNAK AHNAK2 AKAP1 AKAP12 AKAP8 AKT1S1 AKTIP ALKBH5 AMOT ANAPC1 ANAPC2 ANAPC5 ANK3 ANKHD1 ANKRD11 ANKRD17 ANLN AP2A1 AP2M1 AP3D1 APC API5 APLF AQP1 ARAF ARB2A ARFGAP2 ARFGAP3 ARGLU1 ARHGAP11A ARHGAP12 ARHGAP17 ARHGAP21 ARHGAP22 ARHGAP24 ARHGAP5 ARHGAP6 ARHGEF12 ARHGEF17 ARHGEF18 ARHGEF2 ARHGEF40 ARHGEF6 ARID1A ARID1B ARID2 ARID4A ARID4B ARID5A ARID5B ARL6IP6 ARRB1 ASAP1 ASCC2 ASCL2 ASH1L ASRGL1 ASXL1 ASXL2 ATAD2 ATAD5 ATF2 ATF7 ATF7IP ATG9A ATN1 ATP8A1 ATRIP ATRX ATXN1 ATXN1L ATXN2 ATXN2L BAG3 BAG6 BAHD1 BAIAP2 BAIAP2L1 BAP1 BARD1 BAZ1A BAZ1B BAZ2A BBX BCKDHA BCKDK BCL6 BCL7B BCL7C BCL9 BCL9L BCLAF1 BCOR BCORL1 BDP1 BIN1 BIRC6 BLM BMAL1 BMS1 BNC2 BNIP2 BOD1L1 BPTF BRAF BRCA1 BRD1 BRD2 BRD3 BRD4 BRD7 BRD9 BRIX1 BRPF1 BRPF3 BUD13 BYSL CAAP1 CABIN1 CACTIN CAD CALD1 CAMK2D CAMLG CAMSAP2 CANX CAP1 CARHSP1 CARMIL1 CASC3 CASK CASKIN2 CASP8AP2 CAST CBFA2T2 CBFB CBL CBX3 CBX4 CBX5 CBX8 CC2D1A CCAR2 CCDC13 CCNC CCNK CCNL1 CCNT2 CCNYL1 CCP110 CCRL2 CD2BP2 CD44 CDC23 CDC26 CDC27 CDC42BPA CDC42BPB CDC42EP1 CDC42EP4 CDCA5 CDCA8 CDK1 CDK11B CDK12 CDK13 CDK14 CDK16 CDK17 CDK7 CDKN2AIP CDV3 CDYL CEBPB CEBPZ CELF1 CENPC CENPF CENPI CENPU CEP131 CEP170 CEP170B CEP43 CFDP1 CHAF1A CHAF1B CHAMP1 CHD2 CHD3 CHD4 CHD5 CHD6 CHD7 CHD8 CHERP CIC CIPC CIZ1 CKAP2 CKAP2L CKAP4 CLASP1 CLASP2 CLINT1 CLIP1 CLIP2 CLK1 CLK3 CLK4 CLSPN CMTR1 CNOT12 CNOT2 CNOT4 COBLL1 COIL COLEC12 COPB2 CPD CPSF1 CPSF2 CPSF6 CPSF7 CRAMP1 CREB1 CREBBP CREM CRKL CRTC1 CRYBG1 CSDE1 CSNK1D CSNK2B CSTF2 CTDP1 CTDSPL2 CTNNA1 CTPS1 CTR9 CTTN CTTNBP2NL CUX1 CWC22 CWF19L2 CXXC1 CYB5B CYP4F22 DAAM1 DAB2 DAP DAXX DBN1 DBNL DCAF1 DCAF5 DCLK1 DCLRE1A DCP1A DDI2 DDX10 DDX18 DDX20 DDX21 DDX24 DDX27 DDX3X DDX42 DDX50 DDX51 DDX54 DDX55 DDX60 DEK DENND2B DENND4C DFFA DGCR8 DHX16 DHX29 DHX33 DHX37 DIAPH3 DIDO1 DIS3L2 DIXDC1 DKC1 DLGAP5 DMAP1 DMTN DNAJA2 DNAJB6 DNAJC5 DNMT1 DNTTIP1 DNTTIP2 DOCK1 DOCK5 DOCK7 DOK1 DOT1L DPF2 DPH1 DPYSL2 DROSHA DSN1 DST DTL DTNB DUS3L DVL3 DYNC1H1 DYNC1I2 DYNC1LI1 DYNC1LI2 DYRK2 E2F3 E2F8 EAF1 EBAG9 EDC3 EDC4 EED EEF1B2 EEF1D EEIG2 EEPD1 EFHD2 EFL1 EFR3A EHBP1L1 EHMT1 EHMT2 EIF2A EIF2B5 EIF2S2 EIF3A EIF3B EIF3C EIF3G EIF4B EIF4EBP1 EIF4EBP2 EIF4ENIF1 EIF4G1 EIF4G2 EIF4G3 ELAVL1 ELAVL3 ELF1 ELF2 ELL ELL2 ELOA EME1 EML4 EMSY EP300 EP400 EPB41L1 EPB41L2 EPN2 EPS15L1 EPS8 EPS8L2 ERCC3 ERCC5 ERF ERI1 ERVW-1 ESCO1 ESCO2 ESF1 ESRRA ESS2 ESYT2 ETS1 ETV3 ETV5 ETV6 EXOSC9 EYA3 FAM120A FAM193A FAM76B FAN1 FANCD2 FANCM FARP1 FARSA FBL FBRS FBXL19 FBXO28 FBXO38 FBXO42 FCHO2 FCHSD2 FHDC1 FHOD1 FILIP1L FIP1L1 FKBP15 FKBP3 FLNA FLNB FLYWCH1 FMR1 FNBP1L FNBP4 FOSL2 FOXC1 FOXF1 FOXJ3 FOXK1 FOXK2 FOXM1 FOXN3 FOXP1 FRMD4A FRMPD3 FTSJ3 FUBP1 FUBP3 FUS FXR1 FXR2 G3BP1 G3BP2 GAK GAPVD1 GAS2L1 GAS2L3 GATAD2A GATAD2B GBF1 GCFC2 GEMIN5 GFPT1 GIGYF2 GIT1 GIT2 GJA1 GLE1 GLI2 GLI3 GLIS3 GMNN GNL1 GOLGA3 GON4L GPALPP1 GPATCH2L GPATCH4 GPATCH8 GPBP1 GPHN GPKOW GPN1 GRB14 GRWD1 GSE1 GSK3B GTF2F1 GTF2I GTF3C1 GTF3C2 GTF3C4 GTPBP1 GTSE1 GULP1 GZF1 H1-4 HACD3 HCFC1 HCK HDAC1 HDAC2 HDAC4 HDAC5 HDAC6 HDGF HDGFL2 HDLBP HEATR3 HECTD1 HELZ HEXIM2 HIC1 HIP1 HIRIP3 HIVEP1 HMG20A HMGA1 HMGA2 HMGB2 HMGCS1 HMGN1 HMGN3 HMGN5 HMMR HNRNPA1 HNRNPA2B1 HNRNPA3 HNRNPC HNRNPD HNRNPDL HNRNPH1 HNRNPK HNRNPL HNRNPM HNRNPU HNRNPUL1 HNRNPUL2 HOXD9 HP1BP3 HS1BP3 HSF1 HSP90AA1 HSP90B1 HSPA4 HSPB1 HTATSF1 HUWE1 IARS2 IBTK ICE1 IFITM3 IFRD2 IFT54 IGF2R IGHMBP2 IKZF2 ILF3 INCENP INF2 ING5 INTS1 INTS10 INTS13 INTS3 IRF2BP1 IRF2BP2 IRX3 IRX5 ITPRID2 ITSN2 IVNS1ABP IWS1 JMJD1C JMY JPT1 JPT2 JUN JUNB JUND KANK2 KANSL1 KANSL2 KANSL3 KAT5 KAT7 KCTD1 KDM1A KDM1B KDM2A KDM2B KDM5A KDM6A KHDRBS1 KHSRP KIDINS220 KIF14 KIF15 KIF18A KIF18B KIF1B KIF1C KIF20A KIF20B KIF21A KIF22 KIF23 KIF2A KIF2C KIF4A KLF13 KMT2A KMT2B KMT2C KMT2D KMT2E KMT5A KNOP1 KPNA2 KPNA3 KRI1 KTN1 L3MBTL2 L3MBTL3 LAMA2 LAMA5 LAMTOR1 LARP1 LARP1B LARP4 LARP4B LARP7 LBR LEMD3 LEO1 LIG1 LIG3 LIMA1 LIN37 LIN52 LIN54 LIPE LMNA LMNB1 LMNB2 LMO7 LNPK LOXL3 LPAR1 LPIN2 LRRC41 LRRC47 LRRFIP1 LRRFIP2 LSM14A LUC7L3 LUZP1 LYSMD2 MACF1 MAGEA10 MAP1B MAP1S MAP3K7 MAP4 MAP4K3 MAP4K4 MAP6 MAP7D1 MAPK1 MAPRE3 MAPT MARCKS MARF1 MARK2 MATR3 MAX MAZ MBD1 MCM2 MCM3 MCM9 MCPH1 MCRS1 MDC1 MDN1 MEAF6 MECP2 MED1 MED13 MED14 MED15 MED19 MED24 MED26 MED7 MEF2A MEF2C MEF2D MEIS2 MELK MEN1 MEPCE MFAP1 MGA MIA3 MICALL1 MICALL2 MICU1 MIDEAS MIER1 MINK1 MKI67 MLH1 MLLT1 MLLT3 MLLT6 MLXIP MNT MON1A MORC3 MORC4 MPDZ MPG MPHOSPH10 MPHOSPH8 MPRIP MRE11 MRGBP MRNIP MSANTD2 MSANTD3 MSH6 MSL1 MSL2 MSL3 MTA1 MTA2 MTA3 MTBP MTCL1 MTCL2 MTDH MTFR1L MTMR1 MTMR2 MTOR MTUS1 MXRA7 MYBBP1A MYBL2 MYC MYCN MYH10 MYH9 MYL6B MYO18A MYSM1 NAA30 NAB1 NAB2 NACA NACC1 NAP1L4 NASP NAV2 NBN NCAPD2 NCAPG NCBP1 NCBP3 NCK1 NCOA2 NCOA3 NCOA5 NCOR1 NCOR2 NDC1 NDEL1 NDRG1 NDRG3 NDUFV3 NECAP2 NEDD4 NEK9 NELFA NELFE NEO1 NF2 NFAT5 NFATC1 NFATC2IP NFE2L2 NFIA NFIB NFIC NFIL3 NFIX NFRKB NGDN NHERF1 NHSL1 NHSL2 NHSL3 NIBAN1 NIBAN2 NIFK NIN NIPBL NKAP NKAPD1 NKTR NMD3 NMT1 NOC2L NOL7 NOL8 NOLC1 NONO NOP14 NOP2 NOP56 NOP58 NOS1AP NPAT NPM1 NPM3 NR2C2 NSD1 NSD2 NSD3 NSFL1C NSRP1 NT5C2 NUCKS1 NUCLEOLIN NUDC NUFIP2 NUMA1 NUMB NUP107 NUP153 NUP160 NUP214 NUP35 NUP88 NUP98 NVL OCIAD1 OGFR ORC1 ORC6 OSBP OSTF1 OTUD3 OTUD4 OTUD5 OTUD7B OXSR1 PA2G4 PABIR1 PABPC1 PABPN1 PACS1 PACSIN2 PACSIN3 PAF1 PAK2 PAK3 PAK4 PALB2 PALLD PALM PALM2AKAP2 PARD3 PARD3B PARG PARN PARVA PATL1 PAX3 PAXBP1 PAXIP1 PBDC1 PBRM1 PCBP2 PCF11 PCIF1 PCLAF PCM1 PCYT1A PDAP1 PDCD11 PDE4D PDHA1 PDLIM5 PDLIM7 PDS5A PDS5B PEA15 PEBP1 PGK1 PGRMC1 PGRMC2 PHC2 PHC3 PHF10 PHF12 PHF14 PHF2 PHF20 PHF20L1 PHF21A PHF23 PHF3 PHF6 PHF8 PHLDB1 PHRF1 PI4K2A PI4KA PI4KB PIAS1 PINX1 PJA1 PKN2 PKP4 PLA2G4A PLCB3 PLEC PLEKHA1 PLEKHA5 PLEKHG3 PLEKHG5 PMF1 PML PNISR PNKP PNN POGZ POLD3 POLDIP3 POLQ POLR1F POLR2A POLR3E POM121 POU2F1 PPAN PPFIBP1 PPHLN1 PPIG PPIP5K2 PPM1G PPP1CA PPP1CB PPP1R10 PPP1R12A PPP1R18 PPP1R2 PPP1R7 PPP1R9B PPP2R5D PPP4R2 PPP4R3A PPRC1 PRAG1 PRDM2 PRKAA1 PRKAB1 PRKAR1A PRKAR2A PRKAR2B PRKCD PRKD1 PROSER2 PRP4K PRPF3 PRPF31 PRPF38A PRPF40A PRPF6 PRR12 PRRC2A PRRC2B PRRC2C PRRX1 PRUNE2 PSIP1 PSMA3 PSMD1 PSMD9 PSRC1 PTGES3 PTPN1 PTPN12 PTPN13 PTPN21 PTPN23 PUM1 PUM2 PURB PWP1 PWWP2B PXN PYGO2 PYM1 QSER1 RAB12 RACGAP1 RAD18 RAD23A RAD51AP1 RAD52 RAF1 RALBP1 RALGAPA1 RALY RANBP1 RANBP2 RANBP3 RANBP3L RAPGEF1 RAPH1 RASAL2 RAVER1 RB1CC1 RBBP5 RBBP6 RBBP8 RBL1 RBM10 RBM12 RBM14 RBM15 RBM15B RBM17 RBM25 RBM26 RBM27 RBM33 RBM39 RBM4 RBM5 RBM6 RBM7 RBMS3 RBMX RBMX2 RBMXL1 RC3H1 RC3H2 RCC1 RCC2 RCOR1 RCOR3 RDX REEP4 REPIN1 REPS1 RERE REST RFC1 RFX1 RFX2 RFX5 RFX7 RIF1 RIMS2 RIN1 RIN2 RING1 RLF RLIM RMDN3 RNF113A RNF168 RNF169 RNF2 RNF20 RNF4 RNF40 RNMT RNPS1 RPL17 RPL29 RPL31 RPLP1 RPLP2 RPRD1B RPRD2 RPS10 RPS27 RPS3 RPS3A RPS6 RRAS2 RRBP1 RREB1 RRM2 RRP1 RRP12 RRP15 RRP1B RRP8 RRS1 RSBN1L RSL1D1 RSRC2 RTKN RUNX1 RUNX2 RXRA RYBP SAFB SAFB2 SAMD1 SAMD4B SAMHD1 SAP130 SAP30BP SART1 SART3 SATB2 SCAF1 SCAF11 SCAF4 SCAF8 SCRIB SDAD1 SEC31A SEC62 SECISBP2L SELENON SELENOS SENP1 SENP3 SERBP1 SETD1A SETD2 SETD5 SF1 SF3A1 SF3B1 SF3B2 SFPQ SFR1 SFSWAP SGO2 SGTA SH2B3 SH2D3C SH3BP1 SH3BP4 SH3D19 SH3GL1 SH3KBP1 SH3PXD2A SHPRH SHROOM3 SHROOM4 SIK3 SIN3A SIPA1 SIPA1L1 SIPA1L2 SIPA1L3 SIRT7 SKA3 SKI SKIL SLAIN2 SLC16A1 SLC20A1 SLC38A2 SLC39A10 SLC4A1AP SLC9A1 SLF2 SLTM SLU7 SLX4 SLX4IP SMARCA4 SMARCA5 SMARCAD1 SMARCC1 SMARCC2 SMARCE1 SMC4 SMG7 SMG9 SMN1 SNAP23 SNAPC1 SNAPC4 SNIP1 SNRNP200 SNRNP70 SNRPD2 SNW1 SON SORBS1 SOX5 SP1 SP110 SP2 SP3 SPAG9 SPECC1L SPEN SPRR1A SPTAN1 SPTBN1 SPTY2D1 SQSTM1 SRBD1 SRC SRCAP SREBF2 SREK1 SRF SRFBP1 SRP72 SRPK1 SRPK2 SRPRA SRRM1 SRRM2 SRRT SRSF1 SRSF11 SRSF2 SRSF4 SRSF6 SRSF9 SSBP3 SSH1 SSH2 SSR1 SSRP1 SSX2IP STAC2 STAG1 STAU1 STIM1 STK10 STK3 STK39 STMN1 STRN STRN3 STT3B STXBP5 SUB1 SUDS3 SUFU SUGP1 SUN2 SUPT16H SUPT20H SUPT3H SUPT5H SUPT6H SUPT7L SURF2 SVIL SYAP1 SYMPK SYNE2 SYNJ1 SYNM SYNPO SZRD1 TACC1 TACC2 TAF1 TAF11 TAF12 TAF2 TAF3 TAF6L TAF7 TAF9 TANC1 TANC2 TAOK1 TAOK2 TASOR TASOR2 TATDN2 TBC1D1 TBC1D10A TBC1D10B TCEA1 TCF12 TCF20 TCF3 TCF4 TCOF1 TCP1 TDP1 TDRD3 TENM4 TENT4B TERF2 TERF2IP TFAP4 TFDP1 TFE3 TFIP11 TFPT TGFB1I1 THOC1 THOC2 THOC5 THRAP3 THUMPD1 THYN1 TICRR TIMELESS TJAP1 TJP1 TJP2 TLE3 TLK1 TLK2 TMEM201 TMEM237 TMEM51 TMPO TMX1 TMX4 TNIK TNK2 TNRC6A TNRC6B TNRC6C TNS1 TNS2 TNS3 TOM1 TOMM34 TOMM70 TOP1 TOP2A TOP2B TOPBP1 TOPORS TOR1AIP1 TOX4 TP53BP1 TP53BP2 TPD52L2 TPR TPRN TPX2 TRA2A TRA2B TRAFD1 TRAIP TRAM1 TRERF1 TRIM24 TRIM28 TRIM3 TRIOBP TRIP10 TRIP12 TRMT1 TRMT2A TROAP TRPS1 TRRAP TSC22D4 TSHZ1 TSPYL1 TSR2 TSSC4 TTC14 TTC3 TTF1 TUT4 TXLNA U2SURP UBA1 UBAP2 UBAP2L UBE2E3 UBE2O UBE4B UBXN1 UBXN7 UFD1 UHRF2 UIMC1 UNG UPF1 USO1 USP1 USP10 USP12 USP15 USP28 USP32 USP36 USP39 USP4 USP42 USP7 USP8 UTP11 UTP14A UTP14C UTP18 UTP3 VAPA VCF1 VIM VIRMA VPS13A VPS4B VRK1 VWA5A WAC WAPL WASL WBP11 WBP4 WDHD1 WDR26 WDR3 WDR33 WDR43 WEE1 WIZ WNK1 WRAP53 WRNIP1 WTAP XPC XRCC1 XRN2 YAP1 YBX1 YBX3 YEATS2 YJU2 YLPM1 YTHDC1 ZBTB1 ZBTB11 ZBTB17 ZBTB20 ZBTB21 ZBTB43 ZBTB7A ZC3H11A ZC3H13 ZC3H14 ZC3H18 ZC3H3 ZC3H4 ZC3H8 ZC3HAV1 ZC3HC1 ZCCHC8 ZCRB1 ZDHHC5 ZEB1 ZEB2 ZFAND5 ZFAT ZFC3H1 ZFP91 ZFPM2 ZFR ZHX1 ZHX2 ZHX3 ZKSCAN3 ZMYM2 ZMYM3 ZMYM4 ZMYND8 ZNF106 ZNF148 ZNF217 ZNF219 ZNF280B ZNF280D ZNF281 ZNF318 ZNF326 ZNF358 ZNF367 ZNF385A ZNF407 ZNF451 ZNF462 ZNF513 ZNF516 ZNF524 ZNF532 ZNF592 ZNF608 ZNF609 ZNF629 ZNF638 ZNF644 ZNF652 ZNF655 ZNF668 ZNF687 ZNF691 ZNF740 ZNF768 ZNF800 ZNF830 ZNHIT3 ZRANB2 ZRSR2 ZZZ3

Column: NIHMS1593965-supplement-3.xlsx-Sheet1-Gene_Name
Caption: levels (Supplementary Fig. S1) and even fewer changes at the proteomic and phosphoproteomic levels (**Supplementary Table 2**)
Genes (41): AKAP8 ARID4A ARID4B BCL6 CAMK2D CHD4 CTBP1 HDAC1 HDAC2 HDAC4 HDAC5 HDAC6 HDAC7 HDAC9 KDM1A KDM5A LPIN1 MAPK8 MBD3 MORF4L2 MSL3 MTA1 MTA2 NCOR1 PER2 PHB1 PINK1 PML PRDM5 PRKD1 RBBP4 RBBP7 RBM14 SAP18 SFPQ SIN3A SMARCAD1 SUDS3 TADA3 TBL1X ZNHIT1

Column: nihms-1593965.nxml--Gene
Caption: lines. The expression pattern of the six CREB1 target proteins identified is shown in **Table 2**  CREB1 regulatory relationship proteins from TRRUST (https://www.grnpedia.org/trrust/) transcriptional regulatory database. Fold change values are shown as Log2FC(A1/A0). Orange cells represent downregulation and green cells represent upregulation in the A1 cell lineHMOX1JUNXPCNOLC1NDC80ETV3
Genes (6): ETV3 HMOX1 JUN NDC80 NOLC1 XPC
